Paper: PMC12263667
Gene lists read by software from the paper's tables and supplementary files (Rummagene). Names were converted to human gene symbols, whatever the organism studied; row order is not kept.

Column: Table1.docx-0-Marker_Symbol
Genes (34): AHNAK BTLA CCL22 CCL28 CCL5 CCR4 CCR8 CD160 CD244 CD276 CTLA4 CXCL10 CXCL13 CXCL9 CXCR3 ENTPD1 EOMES FOXP3 HAVCR2 HIF1A IDO1 IL10 LAG3 LTA NR4A1 NR4A2 NR4A3 PDCD1 PDCD1LG2 PRDM1 TGFB1 TIGIT TOX VSIR

Column: Table1.docx-1-Senescence_and_apototic_markers
Genes (18): BAD BAK1 BAX BCL2 BCL2L11 BHLHE40 CASP3 CASP8 CASP9 CDKN1A CDKN2A COA8 CXCL8 FAS GLB1 HMGB1 IL6 TP53

Column: Table1.docx-2-Marker
Genes (18): B3GAT1 CCR6 CCR7 CD14 CD19 CD28 CD38 CD4 CD86 CD8A CX3CR1 CXCR3 ENTPD1 IL7R KLRC1 KLRK1 NCAM1 SELL

Column: Table1.docx-3-Unnamed_0
Genes (259): ABLIM1 ACTB ADAM17 ADAM28 ADGRB3 ADGRE2 AHR AKAP13 ALCAM ANKRD11 ANKRD28 ANTXR2 ANXA5 APP ARAP2 AREG ARHGAP24 ARHGAP26 ARHGEF40 ARID5B ATP2C1 AUTS2 BACH2 BANK1 BCL11A BLK C12orf75 CAMK4 CARD11 CCDC171 CCDC88A CCSER1 CD22 CD2AP CD37 CD63 CD68 CD69 CD74 CD79A CD79B CD83 CD8B CDC42BPA CDK14 CEBPB CEP128 CHD9 CHPT1 CHST15 CMTM6 COBLL1 COL19A1 CORO1C COTL1 CRACD CUX1 CXCR4 DENND1B DENND5B DERL3 DMXL2 DOCK8 DUSP1 DUSP2 EBF1 ELF2 EMILIN2 EML4 ETV6 EVI5 EZR FCER1G FCHSD2 FCRL1 FHIP1A FNDC3B FOS FOXP1 FTH1 FUT8 FYTTD1 GAB1 GAS7 GLS GNAI2 GNAQ GNG7 H3-3A HES4 HIPK3 HIVEP1 HLA-DPA1 HLA-DPB1 HLA-DQA1 HLA-DQB1 HLA-DRA HM13 HMOX1 HS3ST3B1 IER2 IFI30 IFITM3 IKZF2 IKZF3 IL1B IL2RB IL4R IRAG2 IRF7 ISG20 ITGA9 JAZF1 KHDRBS2 KLF4 KLRF1 LAPTM5 LARGE1 LDLRAD4 LMAN1 LRRC25 LYN LYPLAL1 MAFB MANBA MAP3K8 MARCHF3 MARCKS MCTP2 MED12L MED13L MEF2A MEF2C MEIS1 MGAT5 MPEG1 MS4A1 MSI2 MTSS1 MYO1D MZB1 NAMPT NCALD NCOA3 NDFIP1 NFKB1 NFKBIZ NKAIN2 NKG7 OAZ1 P2RX1 PARP8 PAX5 PBX1 PDE4D PDIA3 PHTF1 PILRA PIP5K1B PLCB1 PLCG2 PLEKHG1 PLXDC2 PLXNB2 PMEPA1 POLB POU2AF1 PPM1H PRDM2 PRKCB PRKCE PTP4A2 PTPN6 PTPRE PTPRS RAB31 RABAC1 RALGPS2 RAPGEF1 RBM47 RERE RFTN1 RGS1 RGS2 RHOH RILPL2 RNF130 RNF149 RORA RPS23 RPS9 RRBP1 RTKN2 RUNX3 S100A11 SAMHD1 SAT1 SCAMP5 SCN9A SEC61B SEL1L3 SEMA3C SERPINF1 SH2B3 SIPA1L1 SIPA1L3 SLC11A1 SLC15A4 SLC1A4 SLC20A1 SLC41A2 SLC44A1 SLCO3A1 SNX2 SNX9 SOX4 SP100 SP140 SPI1 SPIDR SPOCK2 SRGN SSPN ST6GAL1 ST6GALNAC3 STRBP STX11 STX7 SULF2 SWAP70 SYNE2 SYTL3 TAGLN2 TBC1D5 TBC1D8 TBC1D9 TCF7L2 TET2 TMTC2 TNFAIP3 TNFRSF13C TPD52 TPM3 TRAM1 TRIO TXNDC5 UBE2E2 UBE2J1 VASP VMP1 VOPP1 WARS1 XBP1 ZBTB16 ZCCHC7 ZDHHC17 ZFAT ZFP36L2 ZNF521
